Paper: PMC4500826
Gene lists read by software from the paper's tables and supplementary files (Rummagene). Names were converted to human gene symbols, whatever the organism studied; row order is not kept.

Column: NIHMS63566-supplement-9.xlsx-a_coding_substitutions-Gene
Caption: in tumorigenesis and in some cases resulted in subclonal amplification of oncogenes (Fig. 6e, **Supplementary Table 8**)
Genes (684): AARS1, ABCA3, ABCB11, ABCB5, ABCC9, ABCG5, ABRAXAS2, ACE, ACSM5, ACTL6A, ADAM10, ADAM12, ADAMTS1, ADAMTS16, ADAMTS4, ADAMTSL3, ADAP1, ADD2, ADGRE1, ADGRV1, AHNAK2, AKAP3, AKNA, AKNAD1, ALAS2, ALDH9A1, ALKBH2, ALMS1, AMPD1, AMPD2, AMZ1, ANKRD33B, ANKS1B, ANO5, ANXA1, AOAH, AP1AR, AP3B2, APOA5, APOBEC3F, ARAP2, ARHGAP6, ARHGEF28, ARHGEF37, ARMC1, ARMCX2, ARMH3, ASB15, ASB16, ASH1L, ASXL1, ATG13, ATM, ATP10A, ATP8B4, ATRX, AUP1, BAG3, BAZ2A, BCAN, BCR, BID, BIRC7, BLOC1S1, BMP2, BMP2K, BMPR1A, BMPR1B, BMPR2, BRIP1, BSND, C10orf90, C11orf65, C2orf42, C4B, C6, CABLES2, CACNA1B, CACNA1E, CACNA1H, CACNA1S, CACNB2, CAMK4, CARD11, CBL, CBR3, CCDC102A, CCDC150, CCDC183, CCNDBP1, CD163, CD5L, CDC27, CDH18, CDH22, CDH26, CDK5RAP2, CDT1, CELSR3, CENPC, CEP112, CEP126, CEP76, CEP97, CERT1, CFAP47, CFH, CGNL1, CHD5, CHD7, CIROZ, CIT, CKAP5, CKS1B, CLIC2, CLK1, CLN3, CLSPN, CMKLR2, CMYA5, CNGB3, CNKSR2, CNTLN, CNTN5, COG3, COG8, COL11A1, COL11A2, COL12A1, COL14A1, COL18A1, COL28A1, COL4A5, COL5A3, COL6A3, COL6A6, CP, CPA5, CPN1, CRABP2, CREBBP, CRLF1, CROCC, CRTC3, CSDC2, CSNK1A1L, CT47B1, CTNNA2, CTNNAL1, CUBN, CUEDC1, CUL7, CUX1, CYP17A1, CYP4A11, CYS1, DAGLA, DCAF12L1, DCAF6, DCP1B, DCSTAMP, DDX23, DDX24, DDX60L, DECR2, DENND1A, DMAC2L, DMC1, DMD, DMXL2, DNAH10, DNAH5, DNAH6, DNAH9, DNAI7, DNM3, DOCK2, DOCK4, DPP8, DPPA4, DRC3, DSEL, DSG3, DTX2, DYNC2H1, DZANK1, EFCAB3, EFHC2, EGFR, EHBP1, EIF2A, EIF5B, EMILIN2, ENTPD7, EPDR1, EPHB1, EPX, ERMAP, ESX1, EXOC7, EYA1, EYS, F2RL2, FAAP20, FADS1, FAM114A1, FAM185A, FAM193A, FAM47A, FAM47C, FANCD2, FAT3, FAT4, FBRS, FBXO32, FBXO38, FBXO9, FCAMR, FCGBP, FEM1A, FIGN, FKBP4, FKBP7, FLII, FLNA, FMO1, FOXL1, FOXN2, FOXO4, FOXP2, FRMD7, FSIP2, FUBP3, FZD3, FZD4, GARIN1B, GASK1A, GBP3, GDF10, GDPD4, GIGYF2, GJA3, GLI1, GNB3, GOLPH3L, GP2, GPHN, GPKOW, GRIN2A, GRTP1, GSPT2, GTF2H1, GTF3C2, GTPBP4, GTSE1, GUCY1A2, H2BC21, HAS3, HAVCR1, HBB, HCCS, HEATR6, HECTD4, HEPH, HERC1, HIP1, HIVEP3, HLX, HNF4G, HNRNPH1, HPS1, HRNR, HSPA1L, HTR1B, IFNA8, IFNAR1, IFNAR2, IFNL2, IL20RA, IL24, INTU, IRX3, JPH4, KANK4, KCNA4, KCNH5, KCNJ10, KCNJ14, KCNT1, KDM5A, KDM5C, KDR, KIAA1549L, KIF13B, KIF14, KIF1B, KIF20B, KIF26B, KISS1, KLK7, KLRC2, KLRC4, KNL1, L1CAM, LAMA1, LAMA3, LCP1, LECT2, LHCGR, LIFR, LIMA1, LIPA, LMNB1, LOXHD1, LRBA, LRP1, LRP1B, LRRC37B, LRRC7, LRRD1, LRRK2, LRRN2, LRRTM1, LRTM2, LYSMD3, LYST, MACC1, MACF1, MAGEB6, MAGEC3, MAGI2, MANSC1, MAP2, MAPDA, MARF1, MAST2, MCTP2, MCTS1, MDC1, MED12L, MEIOC, MGA, MIB2, MIDN, MLEC, MME, MMP12, MMP2, MMP25, MPEG1, MRGPRD, MROH2B, MROH6, MROH9, MS4A6E, MSANTD4, MSH4, MSN, MSRB2, MTA1, MTMR8, MUC16, MUC19, MXRA5, MYCBP2, MYH7, MYRF, MZF1, NAA10, NAALADL1, NABP2, NACC2, NAV3, NCEH1, NCKAP1L, NCOA3, NDST4, NDUFA12, NDUFB3, NEDD9, NEUROD6, NEXMIF, NF2, NFATC2, NIBAN3, NLGN3, NLGN4X, NLRC5, NLRP14, NOB1, NOM1, NOTCH3, NPAS2, NPEPPS, NPHP3, NPHP4, NPHS1, NPR2, NPY, NR5A2, NSD2, NUP205, NUP42, OBSCN, OFD1, OGA, OGDH, OGT, OR10A3, OR10J1, OR10R2, OR1G1, OR2AK2, OR2W1, OR4D11, OR51B5, OR8G1, OSBPL10, OTOA, OVOL1, OXSM, P3H1, PAK5, PARD6A, PARP9, PCDH11X, PCDHB16, PCDHB7, PCLO, PCSK1N, PCSK6, PDE3A, PDGFD, PDZD2, PDZK1, PEAK1, PEX10, PGAP6, PHACTR2, PHB1, PHF20L1, PIK3CA, PKD1L2, PKHD1L1, PLAT, PLBD1, PLCB1, PLCB3, PLN, PLXNA2, PLXNA3, PLXNB2, PLXNB3, PM20D1, PNPLA1, PNPLA5, PNPT1, POLA1, POM121L2, POP5, PPP6R3, PPTC7, PRDM2, PRKD1, PRKDC, PROSER3, PROX2, PRR12, PRUNE2, PSG8, PSMA6, PTEN, PTPRD, PTPRQ, PUS7L, PYCR2, QRFPR, QTRT1, RAB11FIP4, RABGAP1L, RADX, RAG1, RALGPS1, RAPGEF4, RAPH1, RASA1, RASAL2, RAVER1, RBL1, RBM10, RCC2, RELA, REPS2, REV3L, RGL3, RGS12, RGS3, RHD, RIPK2, RIPPLY2, RNF43, RORB, RPE, RPE65, RPGR, RPGRIP1L, RPL24, RPL3L, RPRD1B, RSPH4A, RTL9, RTTN, SACK1B, SACS, SALL1, SAMD7, SBF2, SCN10A, SCP2, SDCCAG8, SEC24C, SEC31B, SERPINB6, SETX, SF3B1, SFMBT2, SGK2, SHANK1, SHISA7, SIAH1, SIPA1L1, SKIDA1, SLC12A5, SLC16A2, SLC22A7, SLC25A12, SLC25A48, SLC26A5, SLC35E4, SLC39A10, SLC4A3, SLC61A1, SLC66A1, SLC6A12, SLC6A9, SLITRK6, SMG1, SMYD4, SOAT2, SORL1, SOX5, SPATA31A6, SPATA31E1, SPEN, SPG11, SPRTN, SPTA1, SPTAN1, SPTBN4, SQSTM1, SRP72, ST18, ST6GAL2, STAB1, STARD8, STT3A, STUB1, STX2, SUGP1, SUN2, SYN3, SYNE1, SYNM, SYT15, SYT3, TAGAP, TANK, TBC1D30, TBX21, TBX5, TECTA, TEKTL1, TENM2, TEX15, TFPI2, TGM4, TGS1, THBD, THBS2, THSD4, TJP3, TM9SF2, TMC8, TMEM132D, TMEM208, TMEM88, TMEM9, TMLHE, TMTC1, TNC, TNFRSF13B, TNFSF10, TNRC6A, TNS1, TNS3, TOGARAM2, TP53, TPH2, TRAPPC14, TRERF1, TRIM16, TRIM24, TRIP13, TRMT1, TRMT2B, TRMT9B, TRPM7, TSHZ2, TSPYL5, TTC23, TTC34, TTN, TYR, UBASH3A, UBQLN2, UBQLN3, UBR5, UGT2B28, UNC80, UPF1, USH1G, USH2A, USP17L10, USP34, USP5, USP51, VASH2, VDAC2, VEPH1, VGLL3, VIL1, VIM, VN1R2, VPS54, VWA3B, VWA8, WWC3, WWP1, XIRP2, XRCC1, YTHDF1, ZBTB14, ZBTB16, ZBTB17, ZBTB38, ZBTB49, ZFHX3, ZFP62, ZFX, ZFYVE19, ZFYVE26, ZIM3, ZNF2, ZNF207, ZNF273, ZNF285, ZNF318, ZNF33A, ZNF34, ZNF408, ZNF419, ZNF468, ZNF483, ZNF514, ZNF524, ZNF549, ZNF560, ZNF582, ZNF662, ZNF667, ZNF700, ZNF90, ZNRF3, ZP2

Column: NIHMS63566-supplement-9.xlsx-c_genome_Amps_HD-Unnamed_3
Caption: in tumorigenesis and in some cases resulted in subclonal amplification of oncogenes (Fig. 6e, **Supplementary Table 8**)
Genes (25): AKT2, AKT3, AR, ARID1B, CBFB, CCNE1, CDK4, CDK6, CDKN2A, CDKN2B, CUX1, EGFR, ERBB2, ERLIN2, FGFR1, FGFR2, IGF1R, JAK2, KRAS, MET, MYC, NRAS, NSD3, PTEN, TERT

Column: NIHMS63566-supplement-9.xlsx-c_genome_Amps_HD-Unnamed_4
Caption: in tumorigenesis and in some cases resulted in subclonal amplification of oncogenes (Fig. 6e, **Supplementary Table 8**)
Genes (17): AKT2, AKT3, CCNE1, CDK4, CDK6, CDKN2A, CDKN2B, EGFR, ERLIN2, FGFR2, IGF1R, JAK2, KRAS, MYC, NSD3, PTEN, TERT

Column: NIHMS63566-supplement-3.xls-a_Point_mut_validation_TC-Unnamed_7; NIHMS63566-supplement-3.xls-b_Point_mut_val_TC-_all_count-Unnamed_4
Caption: 290 samples from the 50 cancers, we sequenced to high coverage (mean = 166x) (**Supplementary Table 2**)
Genes (21): ARID1A, CCND1, DICER1, EPHB1, ESR1, IGF2R, JAK1, KDM5A, KDM6A, KMT2C, LRP1B, MAP2K4, MAP4K3, NCOA3, PIK3C3, PIK3CA, PRDM1, PTEN, SMARCA4, TP53, TRRAP

Column: NIHMS63566-supplement-3.xls-b_Point_mut_val_TC-_all_count-Unnamed_36
Caption: 290 samples from the 50 cancers, we sequenced to high coverage (mean = 166x) (**Supplementary Table 2**)
Genes (28): AKT1, ARID1A, ARID1B, BAP1, CCND1, DICER1, EPHB1, ESR1, GNAS, IGF2R, IRS2, JAK1, KDM5A, KDM6A, KMT2C, LRP1B, MAP2K4, MAP4K3, NCOA3, PDGFRB, PIK3C3, PIK3CA, PRDM1, PTEN, REG4, SMARCA4, TP53, TRRAP

Column: NIHMS63566-supplement-8.xlsx-c_subs_indels_details-Gene; NIHMS63566-supplement-8.xlsx-d_mutation_types_breakdown-Gene
Caption: cell contamination and sequence coverage. For 23 cancers, no significant difference in point mutations (**Supplementary Table 7**)
Genes (144): AKT1, APC, ARID1A, ARID1B, ARID2, ASXL1, ATM, ATR, AXIN1, BAP1, BCOR, BIRC7, BLM, BPTF, BRAF, BRCA2, BRIP1, CARD11, CBL, CCND1, CDC6, CDH1, CDK12, CDKN2A, CEBPA, CIC, CKS1B, COL22A1, CREBBP, CTNNB1, DDR2, DDX3X, DICER1, DNMT3A, DYRK1B, ELK3, EMSY, EPHA3, EPHB1, EPHB4, ESR1, FANCC, FANCD2, FBXW7, FGFR2, FGFR4, FLT3, FLT4, FOXP4, GAB2, GABRG1, GATA3, GATA6, GNAQ, GNAS, H3-3A, HNF1A, HOXA3, HRAS, HSP90AB1, IGF2R, IKBKE, INSR, IRS2, JAK1, JAK2, JAK3, KDM5A, KDM5C, KDM6A, KDR, KEAP1, KIT, KMT2A, KMT2C, LTK, MAP2K2, MAP2K4, MAP3K1, MAP3K11, MAP3K12, MAP3K13, MAP3K6, MAP3K7, MAP3K8, MAP3K9, MAP4K3, MAPK7, MED12, MED12L, MED13, MEN1, MSH6, MYB, NCOA3, NF1, NF2, NGFR, NOTCH2, NOTCH3, NOTCH4, NSD3, NTRK2, NTRK3, PBRM1, PDGFRA, PDGFRB, PIK3C3, PIK3CA, PIK3CG, PIK3R2, PLCG1, POU1F1, PRDM1, PREX2, PTCH1, PTEN, PTK6, PTPN11, REG4, RNF43, ROBO1, ROBO2, ROS1, RUNX1, SETD2, SF3B1, SHC1, SLIT2, SMAD4, SMARCA4, SOX10, SPOP, STK11, TBX3, TERT, TNFAIP3, TP53, TP73, TSC2, TSHR, USP9X, WT1, ZNF217

Column: NIHMS63566-supplement-6.xlsx-a_Gene_panel_info-Unnamed_0
Caption: Table 4. We validated phylogenetic trees reconstructed from whole genome data (Supplementary Fig. 1, **Supplementary Table 5**)
Genes (358): ABL1, ABL2, ACVR2A, ADGRA2, AKT1, AKT2, AKT3, ALK, AMER1, APC, AR, ARAF, ARFRP1, ARID1A, ARID1B, ARID2, ASXL1, ATM, ATR, ATRX, AURKA, AURKB, AXIN1, BAG4, BAP1, BCL11A, BCL2, BCL2A1, BCL2L1, BCL2L2, BCL6, BCOR, BIRC2, BIRC7, BLM, BPTF, BRAF, BRCA1, BRCA2, BRIP1, BUB1B, CARD11, CASP8, CBL, CCND1, CCND2, CCND3, CCNE1, CD79A, CD79B, CDC6, CDC73, CDH1, CDH2, CDH20, CDH5, CDK12, CDK4, CDK6, CDK8, CDKN1B, CDKN2A, CDKN2B, CDKN2C, CEBPA, CHD1, CHD1L, CHEK1, CHEK2, CIC, CKS1B, COL22A1, CREBBP, CRKL, CTCF, CTNNB1, DAXX, DCUN1D1, DDR2, DDX11, DDX3X, DICER1, DNMT3A, DYRK1B, E2F3, EEF1A2, EGFR, EIF5A2, ELK3, EMSY, EP300, EP400, EPHA3, EPHA5, EPHA6, EPHA7, EPHB1, EPHB4, EPHB6, ERBB2, ERBB3, ERBB4, ERCC2, ERCC3, ERCC4, ERCC5, ESR1, ETV1, EZH2, FADD, FANCA, FANCC, FANCD2, FANCE, FANCF, FANCG, FAS, FBXO11, FBXW7, FGFR1, FGFR2, FGFR3, FGFR4, FH, FLT1, FLT3, FLT4, FOXA1, FOXL2, FOXO1, FOXP4, GAB2, GABRG1, GATA1, GATA2, GATA3, GATA6, GNA11, GNAQ, GNAS, GPC5, GRB2, GRB7, GRID1, GUCY1A2, H3-3A, H3C2, HMGA2, HNF1A, HOXA3, HRAS, HSP90AA1, HSP90AB1, ID1, IDH1, IDH2, IGF1R, IGF2R, IKBKE, IL7R, INHBA, INSR, IRS2, JAK1, JAK2, JAK3, JUN, KAT6B, KDM5A, KDM5C, KDM6A, KDR, KEAP1, KIT, KMT2A, KMT2C, KRAS, LGALS7, LTK, MAFA, MAP2K1, MAP2K2, MAP2K4, MAP2K5, MAP2K6, MAP2K7, MAP3K1, MAP3K11, MAP3K12, MAP3K13, MAP3K14, MAP3K2, MAP3K3, MAP3K4, MAP3K5, MAP3K6, MAP3K7, MAP3K8, MAP3K9, MAP4K3, MAP4K4, MAPK1, MAPK10, MAPK7, MAPK8, MAPK9, MCL1, MDM2, MDM4, MED12, MED12L, MED13, MED29, MEN1, MET, MITF, MLH1, MPL, MRAS, MRE11, MSH2, MSH6, MST1, MTDH, MTOR, MUTYH, MYB, MYC, MYCL, MYCN, MYD88, MYO3A, MYO5B, MYOC, NBN, NCOA2, NCOA3, NF1, NF2, NFE2L2, NGFR, NKX2-1, NOTCH1, NOTCH2, NOTCH3, NOTCH4, NPM1, NRAS, NSD3, NTRK1, NTRK2, NTRK3, OR5L1, PAK1, PAK3, PALB2, PARP10, PAX5, PAX9, PBRM1, PDGFRA, PDGFRB, PHF6, PHGDH, PHLPP2, PIK3C3, PIK3CA, PIK3CG, PIK3R1, PIK3R2, PLCG1, POU1F1, PPM1D, PPP2R1A, PRDM1, PRDM9, PREX2, PRG4, PRKCG, PRKCI, PTCH1, PTCH2, PTEN, PTK6, PTP4A1, PTP4A3, PTPN11, RAB23, RAB25, RAC1, RAF1, RARA, RB1, REG4, RET, RICTOR, RNF43, ROBO1, ROBO2, ROS1, RPS6KB1, RPTOR, RRM2B, RSPO2, RSPO3, RUNX1, SETD2, SF3B1, SFTPA1, SHC1, SKP2, SLIT2, SMAD2, SMAD3, SMAD4, SMARCA4, SMARCB1, SMO, SMURF1, SOCS1, SOX10, SOX2, SOX9, SPOP, SRC, SRSF2, STAT3, STK11, SUFU, TBX22, TBX3, TERT, TET2, TGFBR2, TNFAIP3, TOP1, TP53, TP63, TP73, TRAF2, TSC1, TSC2, TSHR, U2AF1, USP9X, VEGFA, VHL, WSB1, WT1, XPA, XPC, XPO1, YAP1, YWHAB, YWHAQ, YWHAZ, ZNF217, ZRSR2

Column: NIHMS63566-supplement-6.xlsx-b_Copy_no_regions-Genes_Interrogated_for_Likely_Driver_events_in_Whole_Genome_Data
Caption: Table 4. We validated phylogenetic trees reconstructed from whole genome data (Supplementary Fig. 1, **Supplementary Table 5**)
Genes (38): AKT1, AKT2, AKT3, AURKA, CCND1, CCND3, CCNE1, CDK4, CDK6, EGFR, ERBB2, ERLIN2, ESR1, FGFR1, FGFR2, FGFR3, IGF1R, JAK2, JUN, KRAS, MCL1, MDM2, MDM4, MITF, MYC, MYCL, MYCN, NFE2L2, NKX2-1, NOTCH3, NSD1, NSD3, PAX8, PDGFRA, PIK3CA, REL, TERT, ZNF217

Column: NIHMS63566-supplement-6.xlsx-b_Copy_no_regions-Unnamed_4
Caption: Table 4. We validated phylogenetic trees reconstructed from whole genome data (Supplementary Fig. 1, **Supplementary Table 5**)
Genes (12): ARID1A, BAP1, BRCA1, CDKN1B, CDKN2A, CDKN2B, HRAS, KMT2C, PBRM1, PTEN, RB1, STK11

Column: NIHMS63566-supplement-6.xlsx-b_Copy_no_regions-Unnamed_14
Caption: Table 4. We validated phylogenetic trees reconstructed from whole genome data (Supplementary Fig. 1, **Supplementary Table 5**)
Genes (12): AURKA, CCND1, CCND3, CCNE1, CDK4, CDK6, EGFR, ERBB2, FGFR1, IGF1R, MYC, ZNF217
